Source: Rummagene, which extracts columns of genes from supplementary tables. Genes are given as human symbols even where the study used another organism, and not in the table's order.

Genes (60): CYP46A1 SMPD1 AKR1D1 SLC51B NR0B2 SLCO1A2 NPC2 CYP7A1 AMACR NR1H4 CYP27A1 RXRA RXRG GPC1 CYP39A1 SLC10A1 DHCR7 SLC51A SLC10A2 NR1H3 HSD17B4 ABCB4 BMP2 SCP2 ATP8B1 AKR1C4 GALT NR1I2 CFTR BAAT CYP7B1 ABCB11 NR5A2 NPC1 CH25H CLDN1 SLC27A5 PPARGC1A NR1H2 RXRB SERPINA1 VIPAS39 FABP6 VDR HSD3B7 FGF19 ABCC2 VPS33B ACOX2 MST1 GPBAR1 GALE SLC25A13 FGFR4 NOTCH2 HNF4A JAG1 NR1I3 CYP8B1 FABP1
Column: 12887_2019_1751_MOESM1_ESM.xlsx-cholestatic_jaundice-Supplementary_Table_1_Details_of_Amplicon_sequencing_panel_for_60_cholestatic_jaundice_related_genes; 12887_2019_1751_MOESM1_ESM.xlsx-cholestatic_jaundice-Unnamed_1
Caption: Scientific was used to amplify whole exons of 60 cholestatic jaundice-related genes (Additional file **1**)  Additional file 1: Table S1. Details of Amplicon sequencing panel for 60 cholestatic jaundice related genes

Paper: PMC6790242
